Gene lists read by software from the paper's tables and supplementary files (Rummagene). Names were converted to human gene symbols, whatever the organism studied; row order is not kept.

Genes (6): HSP90B1, PSMC2, PSMC3, PSMC4, PSMC5, UCHL1
Column: genes-10-00522.nxml--Symbol
Caption: Additionally, the proteins related to the ubiquitination pathway were underexpressed in normozoospermic infertile men (**Table 2**)  Downregulated proteins related to the ubiquitination pathway in normozoospermic infertile menHSP90B1PSMC2PSMC3PSMC4PSMC5UCHL1

Paper: PMC6678187
